Paper: PMC5658058
Gene lists read by software from the paper's tables and supplementary files (Rummagene). Names were converted to human gene symbols, whatever the organism studied; row order is not kept.

Column: pone.0186681.s003.xls-Sheet1-Unnamed_1
Caption: T0 respectively, with the highest or lowest FC being 212.7 and 2−10.47 (Fig 1, **S3 File**)  Differentially expressed genes.(XLS)  Click here for additional data file
Genes (1577): NCMAP, SCUBE1, RBM38, VILL, SOAT1, C1GALT1, MSLN, TXNIP, PLEK, PCK2, IL31RA, MMP13, SLC31A1, MYL3, PXMP2, DIRAS3, FBXL22, CLMP, EPHX1, FOXS1, CFAP57, IFITM1, TNFAIP6, ABT1, CTSF, MAFF, XAF1, NCF4, MDGA1, ITGB1BP2, IRF7, GNL3, PDXDC1, CSN3, MS4A7, SP100, ATP10A, SLC29A1, PATL2, AOC3, ADAM33, GPX8, CABS1, THBD, PODN, FCRL5, LSAMP, P3H2, NOL6, FAM47E, CHSY1, MAP2K3, ASPA, MMP27, MYOC, DIMT1, IFIT3, IDH2, PLEKHB1, ANKRD24, TNFAIP8, WDR43, SLC25A4, ZDHHC2, NEB, OSGIN1, RGS16, OLR1, CLDN16, PUM3, CCDC141, TEAD4, STK32B, EGR2, PIK3IP1, ACMSD, KNG1, SPC25, ADAMTS19, TM4SF18, ACY1, IL18BP, SULF1, ACOT7, ENPP6, SP140L, ZBTB26, SLC20A1, VCAN, PARP9, REM1, FGF14, CFI, CA4, DNAJC10, PON3, USP42, TNNI2, KDM7A, IRF1, MORN3, PSME2, YIPF1, TUBA8, B3GALNT1, RPL3L, POLR1F, ZNFX1, ARFGAP3, GSN, PATZ1, FDXACB1, TGM5, EIF2AK2, TUBB3, SERTAD1, ERO1A, SERPINF2, AQP5, CHST4, CLEC2B, IL11RA, ENDOU, FRMD5, SULT2B1, ID1, CCDC68, N4BP1, PAQR4, PLAUR, PTPRR, PDE4C, DPP9, KRT10, ADPRHL1, NPAS3, LANCL3, KRT4, PLIN5, CKM, CLDN15, BRCA1, CENPT, BEND4, OSBPL7, FGL2, KCNH8, LDLRAD1, PLEKHG7, CALCRL, FCGR3A, MYBPHL, LAT2, DNALI1, ARHGEF25, SPDYA, TRIM21, MPPED2, ABCA12, ABTB3, RELB, TNNC2, NR4A2, NKX3-1, TUBB6, DUSP7, CEP55, TGM2, AQP9, TCAP, SLC46A3, FCGR1A, DZANK1, DNAJB1, TAP1, ETS2, NLGN1, CNR1, CCDC158, HYDIN, PACSIN1, TTN, RMDN2, ARL14EPL, LRRC31, MKX, GRHL3, ATP1B4, CAMSAP2, TIPARP, PTK6, IL1RAP, MATN4, EHD4, CFAP43, ANKS6, COL9A1, RNF19B, NAB1, GJB2, SULT1E1, REC8, SELL, TLR4, CMYA5, NRAP, TCEA3, GORASP1, RASAL1, SNPH, IPPK, NACC2, PLCD4, FOLR2, GNE, FNDC5, KCNG4, OAS2, ATF5, HCN2, BCAT2, CFP, BCAS1, ACTN3, RIN1, GPT2, SAMSN1, ACTA1, PSMB10, PPP1R18, CA8, TSPYL4, SNTA1, ZNF618, S100A14, LMOD1, SCARA5, RGS9, THEM5, TNFRSF6B, TRIM25, LMAN1L, GARNL3, GPX3, EIF6, PIGR, MYH8, CA14, ZFP41, CA1, GDF5, DUSP18, NOXO1, PRICKLE3, SEC16B, ACSM5, UGCG, TPPP, GPRC5A, LIX1L, EFHB, MYL2, TNNC1, NRG1, ASB15, CCDC92, LIPG, AK1, EYA2, TLR3, TNFSF13B, MFSD2A, POPDC3, EPM2A, CD177, SAMD11, SALL2, NFKBIB, RYR1, EPCAM, UCHL3, LMOD3, SPATA6L, FAM184B, BMP3, JUNB, CCND2, ZNHIT6, SULT1B1, UHRF1, ABCC1, GID4, CNNM3, IGFBP3, CKAP2L, SH2D5, ICAM1, NDRG4, RNASE1, RNF213, SMAD3, NEK6, DDIT4L, PSME1, NAALAD2, COL11A2, ATP10B, SLC25A28, HSD11B2, NCALD, HSH2D, ATP1A2, FRK, RNF216, ZNF385B, SERPINA1, MYPN, ERICH2, FOSL1, CSF3R, PLA2G4E, ADTRP, PADI3, ADAMTS9, FRMPD1, KLK8, NMU, PNMT, SP140, CCL28, GRIK1, CDKN1A, ADRB2, XYLT2, FAM3D, FICD, ACSL4, CGREF1, STAT1, KLF3, CCNO, SACK1A, CCL2, ELF5, NUAK2, CDA, GSR, DTD2, PKMYT1, KLF10, BNC1, ACO2, CDH17, CAPN14, PTPRU, SLC38A11, APOBEC1, KLF6, NR3C2, RNF123, MXD1, DOT1L, SCRN1, GRM8, NOCT, MYH13, KRT8, YPEL2, KANK2, ZBP1, NOP58, TSPAN13, RSL1D1, CHRNA9, SGSM1, HMGXB3, NDRG2, RASSF9, HAVCR2, IRF9, IFI35, EPB41L1, VSIG4, KRT18, IDUA, STIL, FAIM, ST6GALNAC4, DNAJA1, PAICS, LPO, IL36G, MYL1, AHI1, CAVIN4, CMPK2, ASF1B, BPIFA1, MANEAL, MGP, LIN7A, RBFOX1, ABCA3, OVOL1, ITGBL1, CPZ, PKHD1L1, NDRG1, COL27A1, SAMD9, ARSI, PARP10, F10, SUV39H2, ADD2, PDPR, RBMS1, NANS, ADGRF4, TMEM51, TMEM178B, FBXL4, SPATS1, CXXC5, CSRNP1, EPHA7, SLC36A4, WDHD1, PLLP, SAMD13, CITED2, EREG, DNAJC30, KCNIP4, HIF1A, ALOX12, PROM1, MAP7D1, SGCZ, CMKLR1, TPD52L1, FZD7, GPD1L, SLC38A3, BRIX1, VIT, PAPLN, TOR1AIP2, IL6, ZAN, CLMN, SLC39A12, TAP2, KRT2, PTGS2, CCDC160, JADE1, BIRC5, IFFO2, NR4A3, EDN1, SFN, WDR47, E2F3, ADM, CHRD, ANKRD6, TRIB1, MYOT, MAST4, INSIG1, ELAPOR2, IFIT2, IRX1, NMI, FBXO5, KCNJ16, KRT19, ATF3, CAPN6, FOXA1, EAF2, EDEM3, TNFSF18, SRD5A1, CHST6, TSC22D2, GRIA3, TPM2, JCHAIN, ATP8B4, CGAS, PFN2, HNF4G, DUSP1, LAMC2, ZNF317, ECHDC3, PYGB, TPPP3, CXXC4, MTCL1, TNNI3, TMEM38A, EIF5A2, UNC45B, CACNB3, CALCOCO1, HBEGF, VSTM5, SCGB3A2, TAF4B, KIRREL3, TMEM40, ODC1, RBM47, RASSF4, CYP24A1, DAXX, SHANK2, RRP1B, MDK, PTX3, RAMP1, WNK2, HRC, SEL1L, TMOD4, CCDC136, ARHGEF38, KCTD19, PML, ADAMTS4, ATP2A1, IL19, MEIS1, CD300A, HPCAL4, CTSC, TBC1D30, UROC1, MIA3, FKBP1B, SLC39A6, IL1R2, COL4A1, PFKFB4, PGM1, PTGFR, XDH, ACSS2, CD274, FLNC, KLK1, URB2, MTMR10, ALDH1L2, PDLIM4, TSPAN3, SOBP, TCN1, DDX39A, UMPS, CLGN, WBP1, CPNE8, SCG5, GNA14, UPP1, TK1, LRRC8E, FA2H, ATP7B, ETV1, LRRC17, QPCT, SELP, WFDC1, HHIP, RGS20, TPM4, FGFR3, ARFIP2, IL18RAP, MYLK2, DCLK3, HMGCLL1, KY, IFIT1, RND1, MMP9, ITPKC, TRMT10A, ASS1, EFR3B, ACSS3, MOV10, RRS1, SLC6A16, LOXL4, ZNF641, MUC4, FGFBP1, STAT2, COL6A6, CSN2, ISLR, TMEM106A, FMO3, TMEM232, IL15, ANXA1, HSPA8, IL36RN, THBS3, NSUN7, COL12A1, PPP1R15A, ETS1, RRAD, NLRC5, ANKS4B, PDE8B, OGN, ZNF296, CPLX3, SDCBP2, LRRC8C, RAB3A, TMC5, VPS13C, UBA7, FAM111B, PGAM2, IER5, TMEM41A, CCL8, EMP3, MAB21L2, TRIM55, MAK16, LRRIQ3, GJA1, OBSCN, CORO1C, RAB26, EBPL, FBP1, SYNJ2, TNFRSF19, GCAT, MEFV, ATP1B1, ADGRE1, PCOLCE2, FHL1, CAT, CKS2, CSRP2, DHX58, ZC3H12A, ALDOA, VTCN1, ADGRB3, RRAGD, DUSP14, HSPB2, ESM1, DPP4, TNS4, NUCB2, STRIP2, FMNL3, TBC1D2, NAIP, RCCD1, SLC27A5, SHF, ARSG, C2, RND2, IL4R, ELAPOR1, MMP17, FSTL3, IL7R, TNNT1, FAM177B, YWHAZ, SMARCA1, SLC26A9, HCK, RGS12, SERPINH1, DNASE1L3, KCNN4, CDK1, SARAF, CERS4, DDX56, FYB1, TRIP13, EXD1, GBP5, COL19A1, TSPAN15, DENND2C, CD53, TTC21A, POLE2, TRIM2, PRKAR2B, HYI, WFS1, MDH1B, CIMIP4, PLEKHH1, ADCY6, ADM5, HCAR3, TRH, TC2N, HMGCR, ZC3HAV1, KANK3, UTP4, TAB1, GREB1, NYNRIN, CCN4, NMRK2, ITGA2, CHST9, AMMECR1, PJA1, KLF4, FLVCR2, GABRP, SLCO4A1, HFM1, SLC25A34, ATL3, EME2, PSMB8, MPZL2, ETV4, LIF, TNIP3, PLXDC1, SPRR3, TMEM213, CAMK2B, CERCAM, MTUS1, RHOBTB1, CCDC125, FOS, CREB3L1, SLC2A12, ST6GALNAC6, EPB41L3, LGALS9, NFKBIA, MYO5C, SULF2, LYPD3, IL36A, BCL2L15, GPATCH4, NRG2, CCL4, NDFIP2, SIGLEC1, MSI1, PLEKHH2, WDR35, AKR1B1, SEL1L3, UBE2C, CCNE1, SDHD, SDC4, TFPI, LAMA1, IL24, MCL1, UGT2A1, SPRY4, RGL3, IL15RA, CCNG1, MYBPC2, CASQ1, JPH1, CLCNKA, CCDC69, IFI44L, DOK1, FNDC4, IFI6, PLSCR3, RGS22, TSPAN1, TNFRSF12A, TMEM182, ADORA1, B4GALT6, MLKL, RNASE4, MX2, PRR15L, METTL24, BATF2, LRRC4, MDFI, IRF4, MYOM3, PLS1, EGR3, PTER, ZWILCH, MX1, SERPINB2, SNTB1, GLT8D2, RAB11FIP4, ASB2, IGSF10, PER2, CADM3, SPOCK2, ACE, PLEKHF1, FAM20A, RIPOR2, BPIFB2, SLC39A8, FSD2, ATP13A3, CD47, HID1, CKMT2, CHRDL1, TDRKH, CPEB1, MYL11, AMOT, P2RY12, ITGAM, NLRP3, VNN1, TRDN, FAM169A, NCF2, PRKAA2, TOLLIP, SLFN12L, HERC6, TST, CDKN2AIP, HCLS1, DESI1, FOSB, CXCL10, PDGFRL, KRT7, STBD1, WIPI1, GRIK5, MARCKSL1, DNM1, MMP1, NAALADL1, ATP6V1E2, AMIGO1, TAAR1, RECQL4, SHISA5, CILP, PYROXD2, MSTN, QRFPR, C3AR1, SUOX, WARS1, RHPN2, TSPAN33, PAPSS2, SLC66A2, CTSL, SEC11C, TACSTD2, MMRN1, KCTD11, COL24A1, AGR2, TMEM220, CDO1, PARP14, ZNF624, NCS1, SLC27A1, SPDEF, EXOC3L1, KIAA0319, ESRRG, FETUB, BCKDK, KLHL14, COTL1, NECAB2, TMEM74, RXRG, CLDN1, BAG5, PPIF, PLEKHN1, SLC17A9, SUN5, LPIN1, QSOX1, HS6ST2, MCOLN2, DTX3L, IL3RA, PEX11G, LTV1, RTN4RL2, PIM1, ACTN2, IQGAP2, KIT, DHRS7C, LY9, IFI44, ENC1, SSTR2, FN3K, ETNPPL, GPD1, KLRF1, TNFAIP3, IFIT5, TMPRSS11A, INPP5J, EGR1, PON1, HPN, HIGD1A, LRTOMT, CLEC2L, MYBBP1A, SLC39A7, ACOT8, RFX2, TMC7, CXCL8, ITGA5, KRT23, MAN1C1, TLCD4, KIF5C, OCRL, AEN, TMED3, MFAP4, GALNT6, PLA2G12A, PARP12, CDIP1, SARDH, IL17RB, CYP2A6, PTGDR2, EZH1, PALM2AKAP2, ISG20, BMAL2, HTRA3, CPT1B, CTTNBP2, KERA, ENPP5, ADAMTS1, CLDN8, PODNL1, MELTF, STK17A, AQP7, CCN5, GFPT1, IL1A, SELENOI, WFDC2, BAZ1A, SOWAHA, ABCB11, TLR1, SAMD15, IGSF3, CCNA2, SAMM50, SLC25A53, SLC9B1, PPM1K, TOP1, SLC2A10, GC, LGR6, GALNT12, PLAU, DACT2, GFUS, ACTC1, PLA2G4A, ATP6V0A4, DRC3, CLEC4D, NIP7, LGI4, GDF10, KAZALD1, HK3, EMB, DBNDD1, CENPK, ST3GAL5, HERC5, TRIM7, KPNA2, ASB16, PRRG4, ABHD2, PLEKHD1, VEGFC, NDNF, ARMCX3, CNTNAP3, GCNT1, CLDN3, NUPR1, FCGR2B, PCBD1, SRL, KIF7, VKORC1L1, OAS1, IDO1, EMP1, WDR12, FBXO33, LRP5, IRAK3, TMEM98, KIF23, FBLIM1, ALPK2, PAH, UGT8, MYLK3, MMP3, FREM1, AGFG2, SEMA6C, VPS33B, ETFRF1, CACNG1, CAPSL, AVIL, CEP72, SLC2A4, IFIH1, MYO18B, TMEM125, SMPDL3B, SRGN, LCP2, TPM1, PLEKHO1, BHLHE40, TMEM95, MYOM1, CDH16, PRDM1, GATA3, CHPT1, SIX2, CAV3, RRM2, PPP4R4, SLC5A9, ZSWIM5, NCAPG2, GARIN4, CPM, FAM107A, RAD9B, STON2, SMPX, PDCD1LG2, ALDH1A1, PCDH20, TYW1, GCLC, GCSH, PNPT1, HAS3, CHODL, POLR1G, GATM, TMEM255A, REM2, RHOD, ADSS1, AGO2, ANKRD23, SMPDL3A, CHRM3, YOD1, CENPW, DNAJB4, COL13A1, DTX4, NES, SYN3, VWA3B, TGM1, THNSL1, CCDC102B, PURB, ASB18, KANK4, CCL20, IQGAP3, WNT7A, ADGRA3, GXYLT2, PYGM, CXCL11, SLN, HS3ST1, ISL2, STEAP4, ADORA2B, ATP1A3, PLP1, PPP1R3A, YIPF7, NRG3, CDNF, PTH1R, TXLNB, PAIP2B, PDPN, SH3BGR, PLAT, XIRP2, SLC4A7, IFRD1, NFE2, ACOD1, ADIPOQ, IER2, OSR2, MYBPC1, CADPS2, MACC1, PCDHB10, SNAI2, ELF4, DUOXA1, CLCF1, NETO1, ZC3H12D, TTC4, OBSL1, LRP8, SMYD1, KLK12, ADGRG7, BCL7A, MAP3K8, WIPF3, BTNL9, IRX3, FLRT3, FCER1G, ARHGAP15, CDCP1, SLC60A1, LRRC39, NR2F6, MFAP3L, HMGN4, TM4SF1, ACSM3, ECM1, NPY1R, LGR4, INKA2, INPP5D, ACADL, ITGAD, SBSPON, PICK1, KRT24, IL27, DSG3, VMO1, GOLM1, SGCB, TENT5B, CDKL1, ATXN3, ZNF135, EPHA5, DDX21, PEX10, GSDMA, NOP56, RGS2, DYDC1, TBX15, TGFA, DACT1, VMP1, FAS, HEXIM2, ADAR, IFT172, MYH6, KCNMA1, ENDOD1, S100Z, BDKRB2, PTBP3, SLFN13, MYOM2, CD40, XRN2, CLDN2, KLHDC7A, PDE4B, RAB17, DNAJB5, S100A1, SLC52A2, SCGB2A2, SMPD3, RSAD2, DDX3X, FANCD2, FGF2, NT5E, CDC6, SACK1B, SLC25A25, RYR3, RSPO4, SOX10, STING1, SFRP5, RPL23A, LYSET, FXYD1, LIMCH1, SPRR1A, CRACR2A, TNNT3, ARAP2, SYNC, FBXO36, SOD3, ANGPTL1, SLC13A2, RPS6KA4, TREM1, FAM149A, MYH3, PTPRE, MME, HSPA1A, CLEC10A, TMEM63C, HSPA6, TNC, SERPINE1, KCTD14, LTBP4, PDXP, PHLDA1, CLEC4F, A1BG, DBF4, ATP2A3, RAD54L, APOBEC2, RILP, CA6, MYRIP, CRISPLD1, HM13, ARL4C, ASPHD2, SOCS3, DPM2, CCDC8, MYC, SYT17, SPATS2, PEBP4, TEX10, RASD1, HSPH1, MKS1, CCND1, LRRFIP2, GTPBP4, TRIM6, PLK3, KRT1, SLC45A3, LRRC8A, RAD51, PLCB4, HRH1, SHBG, NOC4L, ST6GALNAC1, DUSP5, NWD2, MTHFD1L, MFHAS1, TNXB, ERRFI1, CDK6, APOD, GRAMD1B, NTF4, NUDT16, MYADML2, CYP1A1, ST8SIA1, TBC1D16, SLC5A5, MMP12, KBTBD12, ZSWIM4, FEZ1, PCP4, SPR, DOCK5, THBS4, IL20, NOLC1, PLEKHG6, LMX1B, LTBP2, KYNU, ADAMTS6, GDPD5, BACH1, TNFRSF17, VIPR1, GALNT5, NCR3LG1, FCGBP, GGCT, COQ8A, SLC27A6, KCNMB4, ITGA3, IFNE, SDS, RIOK1, FBLN7, CDKN1C, PGAP6, ACTB, ZNF575, TFF2, ADGRG2, SCN4A, TSPAN19, OPRD1, CLEC5A, IGDCC4, OSR1, CLDN10, SERPINB5, RIC3, CEMIP2, STAC3, EPSTI1, MYOZ1, COA7, KLHL41, SLPI, SAA1, SCLY, NBEA, ZNF774, PDK4, HAL, BCL3, SYNM, NFKBIZ, KLF15, ZNF684, LY75, ALDH3B1, B4GALT5, MAG, DTL, HTR7, CPD, MLPH, SLC44A4, KRT14, CENPP, DOK3, SLC35C1, PPP1R1B, LRIG1, UBE2S, PMAIP1, XKRX, ID2, KCNJ14, GPR4, ASGR2, SUSD5, HJV, ZFP36, RNASE13, GPR39, ATP2C2, SLC22A3, CLEC4E, CCR5, DYRK3, SPNS2, ERN2, HHEX, MSN, SPHKAP, ATP8A2, RTP4, DBN1, LFNG, NOTO, FBXO40, RGS1, SEMA3B, CCL19, ATP13A5, DEDD2, SLC12A2, AREG, DNAH5, RNF183, WDR87, THNSL2, ST8SIA2, TIMP1, LMNA, CENPL, MYBL2, CLSPN, SLC25A35, AUNIP, FBXO2, PIP4P2, SLC12A8, TFF3, IGSF5, PFKFB3, RADIL, SLC25A23, CXCL16, RRP9, EPHA2, STC1, BEND3, DMTN, SLC43A1, CERS6, ASNS, TFCP2L1, TREX1, TAF5L, PMP2, LRP3, EEF1A2, AGR3, NOP2, BYSL, RAPGEF4, ETNK1, FAM89A, UTP15, MT1A, CDK5R1, SLC9A2, UBASH3B, P2RY6, TNFSF13, PI16, FBP2, KNL1, PADI2, STAC, SAXO2, NIPAL4, SIAE, TRPV3, LRRC2, DRAM1, LDB3, SERPINF1, CA3, ITPRID1, MYH4, SAYSD1, CREB3L4, TRPC4, SLC20A2, PGAP4, CNN1, IER3, EDA, PPP1R3D, PSMB9, MBOAT2, RAD51AP1, MXRA8, SLC2A3, PRELP, COL21A1, GJB3, SELE, NXPE2, MYH11, TXNDC16, P2RY14, FAM117A, SLC15A3, AQP4, FRZB, SHC3, NEFL, FASLG, SFRP4, ZDHHC18, LYG2, NEIL2, SYCP2L, RIGI, ERBB4, KRT16, AMPD1, ANKRD22, PSD2, DUOX1, HINT1, RAVER2, LPAR3, VPS37B, SIRAL1, TIMP2, SOX2, SLC40A1, PI15, CCDC87, F2RL1, VSTM1, ZBTB4

Column: pone.0186681.s003.xls-Sheet1-Unnamed_19
Caption: T0 respectively, with the highest or lowest FC being 212.7 and 2−10.47 (Fig 1, **S3 File**)  Differentially expressed genes.(XLS)  Click here for additional data file
Genes (2134): GALNT5, HHATL, DOCK3, TMEM41A, ACADL, EDNRA, NOXO1, CPLX3, LAYN, CD276, SLCO4C1, SLC22A3, KIF5C, CFHR5, ZNF594, SUN5, FTH1, ELF4, DDC, ATP2B2, DOK2, ACADSB, TCN1, CPT1B, CD7, FLI1, HTR7, SOAT1, LRRC15, IQSEC3, CD164, NMNAT3, STIL, LCTL, ENPP2, BACE2, TTLL6, LAG3, MYO1F, HCLS1, AURKA, ATP1B4, ZFP36, FKBP11, MYF6, SLC38A3, RNF141, SLAIN1, LGMN, SYN1, IFFO2, MAPK13, IL33, LCK, PRRT2, HID1, PGM3, DYNLT5, TBC1D30, CA3, UGT2A1, LRRC8C, BGN, ITGB2, PTPRCAP, MT-ND5, RSPH1, CCDC8, CLDN7, SYVN1, C9, KRT8, NRROS, SH3BGR, RAP1GAP2, HEYL, FABP3, KCNE4, RCCD1, SELE, SARAF, TENM4, JAML, PIK3R6, PEAR1, TMEM116, CTLA4, IGSF9, RPL3L, KLK8, TLR1, MGAT4A, RNASE12, NCMAP, CMKLR1, MYL3, GALNT7, TAP2, TPM2, TRIM2, CTHRC1, KCNJ8, CCDC7, MEOX1, MMP13, COQ8A, TSKS, TGM6, CGNL1, EEF1A2, THEM5, ITPRID1, PRKX, HCK, TIMP2, SP140, RNF213, RPH3A, STXBP1, NRP2, SLC2A12, NCF2, PRSS35, KIFC1, SYT12, RSAD2, SKAP1, LST1, COL18A1, SLC16A7, WDR72, RAD51AP1, CD83, ADGRB3, CD6, NUPR1, VNN2, PLEKHD1, AK1, COL27A1, TMC8, CILP, LPO, ZAP70, CGN, TIAM2, YPEL4, ANKRD6, SDF4, TRDN, COQ10A, WIPI1, PIK3CD, ZMAT1, LDB3, CCR5, EDA, NSUN7, SEMA3E, RAB17, PLEKHB1, PCDH18, LRRIQ4, CTTNBP2, PYCARD, TBXAS1, CREB3L4, FZD3, TCAP, LRRC25, SEC23B, LOXL2, BST1, TEAD4, CALN1, TAP1, DMRT2, CDKL1, SLPI, LTBP4, TOGARAM2, RNF180, ITGA1, CHST9, PLD5, BCL3, PDE4B, IL17REL, MMACHC, GBP5, PTGER3, SNAP25, GALNT6, PLCB4, YIPF1, CDH16, C3AR1, PMAIP1, STC2, OAS1, KRT10, APRT, CCDC88B, HIGD1B, MYO1G, KLHDC8A, HMOX1, HEPHL1, CHRNB4, ZNF114, APOBR, WAS, SH3BP2, TMEM98, RAB39A, CLEC2B, LMO2, CDSN, PC, RDH12, ZBTB16, CD27, TREM1, SLC25A23, SLC46A2, RADIL, ARFIP2, NUGGC, PARP10, STEAP1, LRP8, TFEC, FGF2, TSPAN33, PRIMA1, ZC3HAV1, CLEC4F, RASD1, CRLF1, C1QB, DNAJC3, POLE, LTBP2, ATP6V1B1, KRT74, B3GALNT1, TLCD4, VSTM1, NGFR, PLA2G4A, SULF1, SYCP2L, SOX10, TDRD10, TNFRSF9, ADGRE1, SEC16B, TPD52L1, TMEM125, RAI14, POPDC2, SMPDL3B, RELB, RFX2, WNT2, CA8, GLIS1, TMPRSS11F, SLCO2B1, SLCO3A1, BMP7, NKX3-1, DOCK10, MUSK, LYSET, PRKAA2, SHF, TOX3, GPR18, SYT1, GRXCR1, IRX3, ANKRD2, LAMA1, OPN1LW, SAMHD1, PLA2G4D, BIN1, PLCH1, TGFB3, SHC3, ATP1B2, STAC3, TNNI2, CCDC80, EGFL6, SLC17A9, CYSLTR2, MEIS3, THBD, ALOX5, SCAMP5, EPB41L5, NR4A3, NKX2-3, TXK, POSTN, FSD2, SSTR2, MGST2, HAS3, FRK, ACSS2, ENG, EDN2, GIPC2, PARP14, SRPRB, TIGD2, PLAU, CD14, ETV1, DNAJC10, PMM2, ARHGEF38, KLK14, SLC13A2, CRTAM, NRAP, CCR6, OLFM1, GGT7, SLC9B1, CXCL8, CEACAM20, IL18R1, SLCO4A1, LURAP1L, FAM107A, TMEM182, CCL19, POPDC3, MYOM1, PLVAP, DDO, TGM3, SLC2A4, POPDC1, SSUH2, MFAP3L, OBSL1, AGPAT4, SLC2A3, TTN, SDS, HHEX, PSMB10, EMX2, PGM1, IL13RA2, TST, NDUFS7, FAM89A, IFIT5, COXFA4L2, KYNU, LYZ, GRIK3, COL12A1, ZNF772, PLK3, FAM169A, NTNG2, CMYA5, SLC16A9, KRT27, PPM1H, NOX5, CCNE1, FLVCR2, NFATC2, LIMK1, SLC45A3, TNC, LOXL4, SLC27A2, UCP2, GP2, THEMIS2, NOD1, MMP9, TBC1D2B, ACOD1, DUSP18, KRT2, ITGAL, C4BPB, FMO2, MMP3, PPP1R1A, CORO1A, EFEMP2, CHST6, LAMP3, ARHGDIB, SGO1, CCNA2, HRC, CCL2, TBX18, GFPT1, AGFG2, GPRC5D, ADA, RECQL4, EPHB2, IL15RA, KIF14, ZEB2, PDGFRB, NDRG2, MMRN2, ADRA2A, SYTL3, GNE, FAM24A, ACSM5, TMEM213, SLC35A1, FOXA1, UAP1, KIRREL3, MPI, ATOH8, NR5A2, AREG, C1GALT1, TGM7, RUFY4, TDRKH, TNFRSF6B, TBX21, DAPL1, NEFM, ALDH1L2, SLAMF8, SAMD13, VPS37D, NWD2, ASCL3, ANO4, IL2RG, HHIP, LMOD2, INHBA, ADAM12, ERGIC1, PLXNC1, COL1A1, RUNX3, PTPRE, QPCT, STAT4, FLRT3, PTPRC, MARCKSL1, ZNFX1, SAMD9, DAB1, HP, RAMP2, PON3, KLF1, MMP7, PROB1, BPIFB6, IL36RN, LY6G6D, PICK1, IL19, SPINK9, NECAB2, RARRES1, SIRT6, ARRB2, SLFN12L, THBS2, ARL4C, AMIGO1, FCGR3A, IGSF1, FOXC1, GARNL3, SLFN13, TTC39A, NUDT12, VWA3B, GRAP2, PROCR, FGF21, RPS6KL1, SOX5, SLC16A10, CD68, RASAL1, ROBO4, NLRC5, SLC16A14, MICU3, EMB, ALDH18A1, CLEC10A, FNDC1, ASB5, FAS, MYADML2, ERBB4, RFLNA, KRT23, ICAM5, PDXDC1, GPT2, FBXO40, SLC66A2, SLC26A9, ITGAD, CASQ1, CCNJL, CFAP52, MMP20, NID2, SLC37A1, ETV5, CLCNKA, MTCL2, RETN, PCLO, ADGRA3, SEC11C, HMGCLL1, SARM1, STAC, S1PR2, WFDC1, MEFV, IER5L, GRIK1, KCNC4, COLEC10, NAALADL2, FGFR3, PCDH15, MS4A7, SYT17, LMAN1L, SLC39A11, BIRC3, HINT1, CNGA1, EIF2AK2, MYO18B, CASP6, SP140L, GPR65, CHST3, MYRIP, EPHX1, SLC12A2, RASGEF1A, RAPGEF4, ETNPPL, CYP2A6, MYOZ3, RAP1GAP, RGL1, LRRN3, KRT16, FOSL1, UTP20, TMEM106A, PRR15L, ADAMTS16, FAM3B, ARHGAP31, CERS6, ORC6, ESM1, FOXG1, SNTA1, AKNA, CLDN3, SULF2, SYNM, PLCXD3, CLEC6A, SOX9, LCP1, AGR2, SRPX, NEB, CTSH, BPIFB2, NINJ2, TMOD4, AKR1B1, PGAP6, FAHD1, PIMREG, OTUB2, CMIP, CXCR3, HAPLN3, FABP9, EXOC3L1, STON2, BEX5, SPC25, LRRC2, CLIP2, CXXC4, NPHS1, IL18BP, BLK, GFER, DSEL, LMX1B, CA14, PML, FRZB, KLHL3, TREML2, ACKR1, PLK1, SCNN1B, GLIPR1, ISM1, CLDN8, SDK1, PLS1, COQ7, SP100, NLRC3, PSME1, ALDOA, CD3G, CYTIP, MYO5C, NANS, CNR1, TCHH, RYR3, SIAE, PLA2G4E, KCND3, ACMSD, HHIPL1, PLA2G15, RYR2, CAMK2B, HPCA, DRAM1, PYGB, FSTL3, ADGRG2, KLHDC7A, CBS, SELL, CORO1C, CCDC125, SLC4A11, COL11A1, SRSF12, CSF1R, RASA3, HOXB9, SRD5A1, BCL2L11, CEP55, SULT1B1, KLHL40, DMRTA2, FBN2, PPP1R3A, TRIM55, EDN3, CLMN, ZC3H12A, PCK2, ADM5, MLPH, CMPK2, NCF1, TROAP, B3GALT2, PALM3, MT4, TTC6, TESPA1, FMNL3, LRRC36, SIPA1, RNF157, GBX1, ATP11C, RNASE13, RETREG1, SFMBT2, RGS16, GPR82, MKX, FCHO1, CREB3L1, NFKBIL1, CD2, STX11, ELAPOR1, DTX3L, AMOT, FAM177B, LMOD3, NR4A2, IRF7, ETS1, DRC11, CD74, EVI2B, SEMA3C, MEOX2, IGSF5, KRT24, CADPS2, ARFGAP3, IFIH1, ICAM4, TSPAN3, IP6K3, ARHGAP33, FICD, ACHE, TNFSF13, TMIGD2, TIPE3, CSN2, TLCD3A, IRX1, PLA2G4F, SIT1, LAPTM4B, BIN2, CDC6, CHST4, ARID5A, PAX9, ANKRD24, PIK3R5, SAA1, BIRC5, CLEC4A, ACTG2, IL3RA, XAF1, NUAK1, PATZ1, CHRNA9, ZNF683, OLR1, IFI35, IL12RB1, CMTM8, DSG3, THEMIS, APOBEC1, IL33R, MFSD6L, IFI44, SYDE1, ARMCX3, ANKEF1, TRIM69, FAM184B, ARHGEF15, CD69, SORT1, CD37, TXLNB, DNAH6, MUC20, ENPP5, CFB, PBX4, GDPD2, PAIP2B, GNA14, HOXD4, TLNRD1, UCP3, LAMB4, MYLK2, OBSCN, GNAO1, KIRREL1, CITED1, ADAMTS4, UPK1B, TMC5, TNFRSF25, NCS1, MS4A13, ARID3A, CDYL2, CHRND, PCDH20, CSRNP1, BPIFB1, TMEM119, ARHGAP4, TIFA, LRRC39, ACTA1, SYTL5, KCTD17, HSH2D, KLK7, ITGB7, PLEKHF1, FRMPD1, PSMB9, FBP2, TMEM156, CTSL, BDKRB2, GRID2, POLM, MAGIX, CENPT, TGFBI, DIRAS3, TEKT2, NIPAL4, CHN1, ENTPD3, CMTM3, GNLY, CAVIN4, ISL2, RHOB, XCL1, RAB26, NFE2, HM13, ADAMTS2, MMP14, MIA2, TMEM176A, MCOLN2, EBF3, SFRP2, FGB, C1QC, MTUS1, ITGA9, HSPB2, SLAMF7, MSR1, SLAMF6, EIF2AK3, CLEC9A, ANTXR1, MEIS2, FBXO15, ATF3, RYR1, AK4, CCL4, VWA2, NDUFB10, SCNN1A, SLC4A4, BNIP3, CMAS, TSPAN13, PTPRJ, ZPBP2, IL31RA, TRPC6, GPD1L, NLRP6, LFNG, CCN5, AP1M2, CNNM1, TRIM25, P2RX5, FYB1, MT-ND4L, FAM149A, CDA, MME, SLC35F1, BCL6B, PCOLCE, ARSI, ELOVL3, CDKN2AIP, SACK1A, PRKCQ, GGT5, SELP, GOLGA5, HS6ST2, P2RY6, STAT1, CDK5R1, MYH6, PARP9, CHCHD10, TNNC1, PDK4, PRSS21, MSC, TFF3, TSPAN1, MSTN, IER3, HS3ST3B1, ESRRG, SOWAHB, NKG7, DACT2, SLC35D3, PI15, SPHKAP, CPD, ATP2A1, COL4A4, MXD1, KLF6, NEXMIF, FZD7, TAMALIN, FMNL1, PER2, CLNK, KCNN3, FGF23, ESYT3, RSPH9, CLIC2, DES, LXN, ART3, CGREF1, AARS1, RARRES2, SMTNL1, LAPTM5, MYOZ1, KCNB2, YBEY, FRMD8, CADM2, FAM111B, SGCG, GUCY1A2, CIT, SLC8A1, TRIM63, NTF4, GRM8, TMEM92, BSPRY, ECHDC3, EYA2, MYBPHL, PPP1R9A, FAM167B, FMO3, ADAMTS14, PIGR, ATP8A2, DLX5, OLFML2B, NRG2, MYH11, CCL28, TMC4, MAP4K1, MYBPC2, LMLN, PPM1K, GNPNAT1, MFSD12, SEC61A1, TBC1D16, KCNA5, CPEB3, SLA, PSPH, CD5, C1QA, IDH3G, SEMA3D, APOBEC2, CACFD1, VSTM2L, WNK2, CLCN1, MYO3B, SH3TC1, PCDH12, CYGB, STAB1, SLC75A1, PCLAF, RMDN2, EFEMP1, CTSC, ENPP6, ZBP1, PLEKHG4, KCNMA1, SUSD3, GALNT12, TREX1, AMZ1, MGARP, KCNH8, FANCD2, SNX20, VMP1, MYOM2, HPS4, HHIPL2, LY86, CD4, MDK, CLEC1A, AMMECR1, SUSD4, DPP4, FN1, GMDS, BASP1, CD3D, INSIG1, CCNA1, LYG1, LRRTM3, ALDH1A1, TPM1, ADORA1, KRT20, VILL, MYL2, GGCT, ARHGAP9, ZAN, ZMAT3, TFF2, SCGB2A2, CAPN6, TOM1L1, ZC3H12D, ATP13A5, EGR3, SELENOI, AEBP1, IDH2, SPI1, MYBL2, TIGIT, SLC31A1, MEGF6, ADAP2, MT-CO3, ILDR1, TRPC3, ADAM19, WARS1, PROC, GTSE1, RNF128, ORAI2, SHCBP1, CRB3, FBXO36, DHX58, ZSWIM5, HPCAL4, ACTC1, COL7A1, HAND2, COTL1, IFNG, LRATD1, ALAS1, KRT1, PYCR1, TPPP2, IGSF6, KRT71, IDUA, ATP2A3, HOXD8, ACAT1, LDLRAD1, PDLIM4, FABP7, HOXD9, SLC22A5, TBX15, BICD1, RGS22, ARL14EPL, NLRP3, RRM2, ST6GALNAC6, MKS1, AOAH, SIDT1, MCUB, AQP7, TNFRSF1B, ADAM20, KCNN4, C1QTNF6, PPP6R1, TMPRSS2, UBA7, CKS2, SELPLG, KLK1, ATP6V0A4, OSBPL5, PTPDC1, UGT8, DPM2, PLIN5, MSLN, PACSIN1, ADORA2B, CLEC2L, COPB2, ACOT11, CNBD1, TUBA8, EAF2, SMPX, CD53, PEBP4, MX1, SHISA2, RUNDC3B, GALNT13, ACO2, MIA3, DNAJB9, BPNT1, RAB38, RGS10, TXNIP, OAS2, FOXS1, IFIT1, TMEM170B, SH2D2A, TNFRSF18, TRIB3, IL4R, CCDC149, ACSM3, ARHGDIG, HOGA1, TUBB3, TSPAN2, FAIM, CPA4, COL28A1, GDF15, CGAS, GPR158, SLC12A3, RNASEL, CCND2, IQGAP2, IER5, PLCB2, GLYATL2, FCGR2B, CENPK, JADE1, SHANK2, TLR9, MOV10, HSD11B2, CYBB, EPCAM, CDO1, CA6, ERLEC1, SDHD, EBF4, STBD1, ADAR, IDO1, MMRN1, TMEM200C, ADAMTS6, TNFSF10, SS18L1, GJC1, TFCP2L1, MMP25, TMEM61, NFAM1, VEPH1, GALE, RASSF6, PLEKHO1, ARHGAP25, SERTM1, XK, PRND, TAGAP, ASGR1, ADAMTS3, NEFL, LRRC32, PRICKLE2, IL10RA, CAMKK1, PRSS27, HIVEP3, CD47, SAXO2, TBX2, CORO2B, SASH3, KDELR2, TSPAN15, COCH, TIPE2, KCTD19, GJA9, TNNI3, TRIP11, KANK4, ARFGEF3, WWC1, CXCL16, TTC29, GDF10, DRC1, ADGRG7, MARVELD3, MTCL1, PAICS, GC, LHX8, CLEC11A, SLC44A3, RNF175, KRT7, PLAUR, CHRM3, HNF4A, E2F7, FBXO2, C2, S100A3, NEK10, OSR1, SH3PXD2B, FBLIM1, TRPA1, PPM1J, P2RY14, RAB31, LYG2, PDHA1, PCP4, TRAF3IP3, LRIG1, RHCG, CCDC136, PRKCZ, KRT19, MCOLN3, CD96, NMRK2, ZDHHC18, PGAP4, STK39, CCN4, COL11A2, HPN, JAKMIP1, FXYD5, MCTP1, RAD51AP2, TXNDC16, BMP3, RFTN1, RNF19B, IRF8, CHPT1, FAR2, CST6, ADSS1, SNX32, ERAP1, ATP6V1C2, ARSG, SLC13A5, CCNG1, HPSE, EPHA7, TNFSF13B, TRH, GZMK, EMP3, CRTC2, GCAT, RNASE4, DENND1C, BPIFA1, MZB1, CCL5, FGD2, CD93, COXFA4, TC2N, CCDC102B, TNNT3, SH2D3C, VASH1, JAK3, VIPR1, GCG, ARHGAP45, KCNN2, MT-ND3, NME8, SLC33A1, PSTPIP1, IL21R, PXDN, RALGPS1, NAALAD2, MEIS1, IL10, SEC23IP, PPARGC1A, NCAPH, APOBEC3F, GSTO2, SLC43A1, ASRGL1, STAT2, SEL1L3, OCIAD2, HIF1A, SERPINB2, SDC3, FASLG, DCK, CD200, KLKB1, NREP, TBC1D10C, TBC1D2, NRIP3, IFITM1, BCL2, EPB41L4B, ST8SIA2, RIPOR2, PPP1R16B, B4GALNT2, ULBP3, TSPAN32, NXPE2, CACNA1S, CSF3R, CCDC92, NDE1, PCDHB6, ASAP1, TNFAIP2, VSTM4, GRIA3, TRIM54, GALNT3, RASAL3, ROR2, GPR171, SPP1, BEX2, PLCD4, TM4SF18, PACC1, ARHGAP15, SEMA7A, RAVER2, TMEM87A, TRIM14, MDGA1, LRRC24, GJB2, FGD3, GFAP, IL18RAP, CD40, ATP1A2, KRT18, ARHGAP30, TMEM107, CENPV, ALOX5AP, PDCD1, CDH5, FAM3D, SOCS3, MRGPRF, STX19, CPT1C, RALYL, EFNB2, RTN2, PFKFB3, SYN3, CUBN, MYLK3, SERPINH1, F3, THBS4, CTSS, ATL1, ASTN1, ATP2C2, TNFSF18, MYH8, VAV1, CCDC160, C1QTNF3, S1PR4, NAIP, NAPSA, SERPINB9, MX2, SERPINE1, INPP5D, DCP2, MYOM3, MTFP1, CACNA1C, GPRIN2, DLG3, NDUFS1, OPRD1, GALNTL6, CDH20, NDNF, SH2D1A, LIMD2, SLC27A6, MKI67, SLC12A8, KRT79, AFF2, FLNC, PLA2G12A, GLDC, PREX1, DNASE1L3, CD3E, SCUBE3, FCGBP, ITGA4, CCDC158, KRT14, TM9SF3, CSF2RA, TAL1, SPN, ATP6V1E2, PLAT, IL1RN, BRCA1, HERC6, NPR1, AGR3, IL16, TK1, RAB3IP, PROM1, MCTP2, TRAIP, UBASH3A, SLC60A1, ORMDL3, CLEC4D, PRR5L, HOMER3, ATP1A1, GMPR, CSF1, GJA1, IKZF1, FOXO1, TMEM38A, MLLT11, GDPGP1, SLC16A6, PLEKHO2, TNFRSF19, SPHK1, IQGAP3, TCEA3, PTPRN, SORBS2, ATP1B1, KCNT1, BICC1, PSMB8, ELOVL5, TEX15, FKTN, ELF5, CDKN1A, GPRC6A, OTULINL, ST6GALNAC4, EGFL7, SHANK3, AMY2B, CD84, GMFG, FOXA3, CNN1, ARHGEF37, PYGM, ERAS, VMO1, RASL11A, PON2, LPCAT1, DSC1, PLSCR3, VIT, ACTN3, RBM47, NR3C2, DZANK1, SLC39A7, ISG20, SLC2A10, TNN, PON1, DUSP5, FADS1, FGF1, SIGLEC10, CENPL, FAM47E, TMEM178B, TYR, SLA2, NPAS3, ADGRF1, CCDC89, LEPR, ADCY6, TNS3, ALX3, ADTRP, COL4A1, NT5E, SHROOM3, SEMA3G, GRID1, HAPLN1, ATF5, COL6A1, BCAT2, GOLGA4, SLN, IFI44L, FOXI1, RASEF, DEUP1, RRAS, CD300A, COL16A1, KLHL6, NUCB2, PCOLCE2, KLHL14, SIX2, PALM2AKAP2, PPP4R4, ITK, GOT1, PSME2, STAG3, PLEKHG2, B4GALNT1, EDEM3, PGAM2, SLC1A5, LMF1, DIPK1A, EID2, INHA, LAX1, CLDN15, CFP, FN3K, PCYT2, PDPN, TRIM34, FCER1G, SLC1A1, ADPRHL1, PVALB, PTGS2, IGFBP7, EPHX2, NDRG1, MANSC1, LAT, KERA, SORCS3, IFI6, NCALD, NRBP2, RAC2, CSF2RB, CPNE8, KCNK2, NUDT16, B2M, SOWAHA, MT-CYB, AIF1, RIC3, CD28, ST8SIA1, EVI2A, GABRR2, DGKB, PF4, CDCA4, SPATS2, IL2RB, EFHB, JUNB, BTC, PRF1, EME2, CHODL, MYH4, CLEC4E, MYH13, ITPRIPL1, NSUN3, DSG2, SEMA5B, NTRK3, CHAC1, MYL11, SERPINA1, MYPN, BNC1, PRKAR2B, IGDCC4, SARDH, CLEC5A, CSGALNACT1, SAMM50, LIMCH1, ADGRG5, MYL1, SLC15A3, IL17F, PRPF6, EREG, TRPM2, APC2, CERS4, GPD1, ABCC11, ATP8B1, ITGA11, ZPBP, COL5A2, RGS1, AQP5, LSP1, SH2D3A, KNG1, KAZALD1, NACC2, TAAR1, ST6GALNAC1, TMEM132D, KCNJ16, ANKS6, SEMA6C, ICAM3, PLA2G4B, COL13A1, INPP5J, LTB, SLC25A4, HAVCR2, TNNT1, IL23R, LYPD6, ZNF385B, NLRP1, MXD3, TYROBP, PDE8B, GAPT, MUC1, LIN7A, NEK2, LCP2, BTN2A1, KMO, MELTF, HK3, SPATS1, KRT3, GPR4, GIMAP6, PRKCB, IL36G, MBOAT2, PGP, RHOF, COL5A1, CATSPER3, HSPA6, TMED2, SLC44A4, LGALS9, F10, IL22, CD247, SCARF1, ESR1, CHRDL1, PJA1, F5, TJP3, NCF4, TTC21A, EPHA5, ALDH3A1, LYPD1, EGFL8, SLC29A1, IL1A, IL6, SCD, XIRP2, DLD, TLE2, PILRA, CSN3, BCAS1, RET, TNIP3, ACOXL, PLEKHH1, HR, CCR7, TGFB2, CHMP4C, TSTD1, EHF, AMPD1, CCL26, CD52, KBTBD12, GCDH, ACSS3, NDST3, CKAP2L, ADCY8, LY75, GNG2, EDAR, IFIT3, KNL1, ADAMTS1, GOLGB1, COL4A2, SRL, MPEG1, TICRR, CARD11, LUM, CXCL9, FREM1, C1R, GPR84, PARP12, CFTR, CCR8, HEATR4, CRISP3, DCLK1, BTK, DOCK5, FES, SGCZ, CAT, RTP4, LAMC3, TNF, SLURP1, RAMP1, GABRP, CHRNE, TRIM6, IGFBP3, KLF11, EPSTI1, ELL3, SH2B2, TXNDC15, CLGN, RAP2A, F2RL3, TSPAN19, HTRA1, JAGN1, CXCL11, ADAMTS19, SIGLEC8, HERPUD1, RHPN2, PAH, BCL7A, SYNGAP1, DACT3, KCNK1, CCL8, CIMIP4, PADI2, KIF26B, NRK, TAF4B, ACVRL1, CD274, PSAT1, TGM2, IL36A, MCFD2, SPATA3, DNAJC12, VGLL1, AGAP2, IL15, CXCL13, MT1A, NMI, LAT2, CSMD2, MYBPC1, BATF3, SNTB1, CEP72, ZBTB32, WFDC2, S100A7, BTNL9, FGR, ICAM1, CCNB3, CLEC7A, UNC13D, TAB1, MYH14, SH3GL2, CBX2, TRPV2, ITGAM, VTCN1, TGFB1, MMP12, ENDOV, FBP1, PPP1R1B, CD72, AUNIP, IRF1, MILR1, ERN2, ETV4, BPI, XDH, NBEA, HDLBP, ASGR2, SRGN, LRP2, SLC39A8, LMAN1, ITIH2, DHRS7C, CD8B, CHST11, RIGI, ALG12, PKP2, DOCK2, RAMP3, BMP1, MTHFD2L, BATF2, CYTH4, PRR9, HNF4G, CEMIP, GSTCD, COL19A1, RRAGD, UBE2C, IFNAR2, FRY, ITGB1BP2, HJV, BCL2L15, RENBP, CRACR2A, OSBP2, SOX2, CASD1, FCGR1A, SAMD3, GCH1, FERMT3, SPARC, SDHA, GATM, ASPN, SGMS2, SCGB3A2, CDK15, SYPL2, RAD54L, PCBD1, CCDC24, FSCN1, PLA2G2D, CORO7, ARNT2, SERPINF2, CEMIP2, SULT1E1, CPZ, SAMSN1, KLHL41, FRMD7, TMEM102, RAB11FIP4, PTPN7, PLA1A, WIPF3, LIPG, FGF14, JPH1, KCTD12, CIITA, AVIL, TNNC2, DNAJB5, COL6A6, EHHADH, CADPS, CR2, OSM, KCTD14, P4HB, COL15A1, TAFA2, DCTD, GLDN, CRACDL, ECSCR, CLDN2, IFIT2, CABS1, HMCN1, SCN4A, SLC2A6, TACR1, SYN2, CRISPLD2, CCDC68, SLC25A34, IRF9, HERC5, BTBD16, CXCL10, MYO1H, KIF18B, SEL1L, REM2, GALNT17, FOSL2, SLC17A1, IKZF3, VCAN, P4HA3, TMEM176B, ST3GAL2, COL9A1, HSD3B7, DYDC1, PDCD1LG2, SLC5A5, OTOP1, IGFBP4, CKM, SLAMF1, GFUS, TFPI, METTL27, CDH17, LEF1, ASNS, KIAA0408, ARHGAP22, RND2, NR2F6, GPR39, MMP1, CDCA8, TIMP1, IL2RA, CTSW, MFHAS1, TRIM31, IL7R, BATF, SMARCA1, CLDND2, ICOS, COL5A3, BEND7, FGF9, VWF, CKMT2, ASPHD2, WNT5A, PACRGL, SNPH, RELT, EIF4EBP1, SLC11A1, AK7, NCKAP1L, REC8, MYOT, NLGN1, CARMIL2, LIPH, PPP1R18, RORC, ANKRD23, TNFSF8, SCTR, PLCH2, CHRM1, SHISA5, FMOD, ABCA6, BHLHE40, GCNT1, A1BG, ST3GAL6, CCNB1, IL21, SLC25A20, RINL, ANO2, TRIM72, IRAK3, TNFAIP3, LRRC31, CCBE1, PTPN22, ADAMTS15, QSOX1, CCNB1IP1, CFAP45, UNC45B, GOLM1, NFKBIE, PCBP3, CH25H, ACTN2, IL27, ZSWIM3, ARHGAP5, CAV3, ELAPOR2, UBE2S, PLEK, MLKL, RBPJL, CRYAB, RBM43, EPB41L1, AFAP1L2, ATP8B4, SACK1E, REEP6, B3GNT7, SLC5A11, GHITM, CXCR6, ABHD11, ABI3, BCL2A1, ITGAX, ADRA1A, SPDEF, ITGA5
